Paper: PMC11847143
Source: Rummagene, which extracts columns of genes from supplementary tables. Genes are given as human symbols even where the study used another organism, and not in the table's order.

Column: main.nxml-Table_1-Gene
Genes (21): EFNA2, EPHA7, EFNB3, EFNB2, EPHA8, EPHB4, EFNA5, EPHB1, EFNA1, EPHA10, EPHA4, EFNA4, EFNB1, EPHA2, EPHA3, EPHA6, EPHA5, EFNA3, EPHB3, EPHB6, EPHB2

Column: main.nxml-Table_2-Gene
Genes (29): EPHA8, EPHB2, EPHA1, EPHA4, ADAM15, EPHA10, ADAM9, EPHA5, EFNA2, GAPDH, EPHA6, IL6, EFNA4, MMP14, EPHA7, EPHA2, EFNB1, EFNB3, EFNA1, EFNA3, EFNA5, EPHB3, EPHB4, EFNB2, EPHB1, EPHA3, EPHB6, ADAM12, MMP15
